Paper: PMC11788746
Gene lists read by software from the paper's tables and supplementary files (Rummagene). Names were converted to human gene symbols, whatever the organism studied; row order is not kept.

Column: FEB4-15-346-s001.docx-0-Gene
Genes (7): PAK1IP1 URB1 DNPH1 DDX47 NOP9 NOM1 UTP23
